Paper: PMC5557050
Source: Rummagene, which extracts columns of genes from supplementary tables. Genes are given as human symbols even where the study used another organism, and not in the table's order.

Column: v1.xml-Table_1-HGNC_symbol
Genes (15): GALNT5 FBXL7 KRT15 SLC39A12 TP53 GNL1 CASTOR1 RBBP6 ESRRG WDR87 KMT2C TGOLN2 ZNF335 PRLR TMEM181
